Paper: PMC12089589
Gene lists read by software from the paper's tables and supplementary files (Rummagene). Names were converted to human gene symbols, whatever the organism studied; row order is not kept.

Column: 41386_2025_2062_MOESM4_ESM.xlsx-SI3_Hypertension_drugtarget-Unnamed_2; 41386_2025_2062_MOESM5_ESM.xlsx-SI4_ADHD_drugtarget-Unnamed_2
Genes (7): CACNA1C CACNA2D3 CACNA1I SMPD1 CA1 CACNB1 CACNA1B
